Paper: PMC5674020
Gene lists read by software from the paper's tables and supplementary files (Rummagene). Names were converted to human gene symbols, whatever the organism studied; row order is not kept.

Column: 41598_2017_15155_MOESM1_ESM.xls-TableS3-Unnamed_2
Caption: information of whole genome sequencing data, including sequencing depth, is available in Supplementary Table **S1**  Supplementary Tables S1-S5
Genes (30): UNC80, KRTAP10-4, FLOT2, MSX1, EEF1G, TRAPPC10, PEX11B, OTUD5, RASEF, CHRND, NUDCD3, COL12A1, KATNAL2, DLEU7, ADAMTS10, VEGFB, NXN, SGSM1, ZNF99, SETD9, SKIC3, PHF8, PCDH7, CABP5, DOCK5, PXDN, RNF139, FREM2, UPF1, NEB
